Paper: PMC7231169
Source: Rummagene, which extracts columns of genes from supplementary tables. Genes are given as human symbols even where the study used another organism, and not in the table's order.

Column: genes-11-00422.nxml--Master_Regulator
Caption: and their effects on the regulators and genes in our dataset is shown in **Table 2**  Causal regulator effects predicted to be activated and inhibited in ALINSIG2Esrra, FLCN, MTORC1, PPARGC1ACREB1, Pka, PKIAAkt, INSR, JAK2, LRAT, RPE65, STAT5a/bNRG4PDGF BBCREB1GNASMFSD2AMEF2CHsp27Akt, Jnk, Map3k7, NDFIP1, PTEN, SRCNR1D1NSUN3ALKBH1Akt, AMPK, FOXO1, GSK3B, INSR, UCHL3Akt, ERK, miR-29b-3p (and other miRNAs w/seed AGCACCA), PMP22Akt, ARNTL, CLOCK, NFE2L2IDH1EPCAMAkt, ATP7BDAP3BACE1, CREB1, PkaATP7BMLXIPLSCAPSREBF2GHRLMED1
Genes (25): FLCN, NSUN3, DAP3, GNAS, LRAT, BMAL1, NDFIP1, MED1, ALKBH1, BACE1, PKIA, NRG4, UCHL3, INSIG2, GHRL, SCAP, MEF2C, SREBF2, NR1D1, MFSD2A, EPCAM, MLXIPL, ATP7B, IDH1, CREB1

Column: genes-11-00422.nxml--Participating_Regulators
Genes (18): GNAS, MEF2C, MFSD2A, MLXIPL, DAP3, NSUN3, ALKBH1, INSIG2, SCAP, MED1, SREBF2, NRG4, IDH1, GHRL, NR1D1, EPCAM, ATP7B, CREB1
